Paper: PMC9856363
Source: Rummagene, which extracts columns of genes from supplementary tables. Genes are given as human symbols even where the study used another organism, and not in the table's order.

Column: cells-12-00224.nxml--Antigen
Caption: CD73, CD90, and CD105, and lacked the expression of CD11, CD14, CD19, and CD45 (**Table 3**)  Surface protein expression of hASCs and hBMSCsCD11aCD14CD19CD34CD45CD73CD90CD105HLA-DR
Genes (6): CD34 CD19 CD14 THY1 NT5E PTPRC
